Paper: PMC5364698 (part 1 of 2)
Source: Rummagene, which extracts columns of genes from supplementary tables. Genes are given as human symbols even where the study used another organism, and not in the table's order.

Column: 12883_2017_838_MOESM4_ESM.xlsx-Union_of_top_50_genes-Union_of_top_50_genes_across_all_33_studies_used_for_principal_component_analysis
Caption: a significance of p < 0.05, across all studies; see Methods; see Additional file **4**  Gene lists used for each analysis. (XLSX 154 kb)
Genes (1007): AAAS, ABCA1, ABCC5, ABCC6, ABCC8, ABCE1, ABCG1, ACADVL, ACOT7, ACP2, ACSL5, ACTB, ACTC1, ACTL6B, ACTN1, ACTR1A, ACTR2, ACTR3, ACYP1, ADAM15, ADAM23, ADAMTS1, ADCYAP1, ADCYAP1R1, ADM, ADSS2, AFF4, AGER, AGT, AHCYL1, AIF1, AK4, AKAP12, ALB, ALCAM, ALDH3A2, ALDOA, ALDOC, AMH, ANGPT2, ANGPTL4, ANXA1, ANXA11, ANXA2, ANXA3, ANXA4, ANXA6, AP1S2, AP2M1, APBA2, APBB1, APC, APC2, APOE, APP, APRT, AQP1, AQP4, ARFRP1, ARHGAP5, ARHGDIA, ARHGDIG, ARHGEF1, ARL2BP, ARL6IP5, ARPC5, ARPP19, ASCL1, ASNS, ATF2, ATF3, ATF4, ATF6, ATP1B2, ATP2A3, ATP5MG, ATP6AP2, ATP6V0E2, ATP6V1A, ATP6V1D, ATP6V1G1, ATP7A, ATXN10, AUH, AXL, AZGP1, AZI2, B2M, B4GALT2, BABAM2, BAG3, BAX, BCAT1, BCAT2, BCKDHB, BCL10, BCL2, BCL2L1, BCL2L11, BCL6, BECN1, BFSP1, BHLHE40, BID, BLCAP, BLOC1S1, BLZF1, BNIP3, BOK, BPGM, BRD3, BSG, BTF3, BTG3, BUB3, C1QA, C1QB, C1QL1, C3AR1, CA2, CA4, CA8, CACNA1A, CACNA1B, CACNA1C, CACNA1E, CACNA1G, CACNB2, CADM1, CADPS, CAMK2B, CANX, CAPN3, CAPZB, CASP1, CASP3, CASP4, CASP6, CAV1, CBR3, CBX5, CCK, CCN1, CCN2, CCNC, CCND1, CCND2, CD14, CD22, CD2BP2, CD37, CD4, CD40, CD44, CD47, CD7, CD74, CD83, CDC37, CDC42EP4, CDH1, CDK5R2, CDKN1A, CDKN1B, CDKN2C, CDO1, CEBPA, CEBPB, CEBPG, CELF2, CFD, CFH, CFLAR, CH25H, CHGA, CHGB, CHI3L1, CHKA, CHMP2A, CHORDC1, CIRBP, CKS2, CLDND1, CLEC11A, CLIC1, CLIC4, CLNS1A, CLOCK, CLPX, CLTA, CLU, CMAS, CMKLR1, COPE, COTL1, CP, CPNE3, CPT2, CR2, CRABP1, CRBN, CREG1, CREM, CRK, CRLF1, CRYL1, CSE1L, CSNK2A1, CSRP1, CTBP1, CTBP2, CTNNAL1, CTSC, CTSS, CTTN, CUL2, CUTA, CX3CL1, CX3CR1, CXCL12, CXCL2, CXCR4, CYB561, CYBB, CYP1B1, CYTH2, CYTH3, DAB1, DBT, DCAF11, DCTN1, DDC, DDX6, DIO2, DKK3, DLG3, DLK1, DNAJA1, DNAJB1, DNAJB5, DNAJB6, DNAJB9, DNAJC15, DNM1L, DPYSL3, DPYSL4, DRAP1, DRD2, DUSP1, DUSP6, DUSP8, DYNC1I1, DYNLT3, EBP, ECE1, ECM1, EDF1, EEF1A2, EEF1B2, EEF1D, EGR1, EID1, EIF1AX, EIF2AK1, EIF4E, EIF4EBP2, EIF4H, EIF5, ELAVL3, ELL2, ELOVL5, EMCN, ENC1, ENO3, ENOPH1, ENPP1, ENTPD6, ENTR1, EPHX1, EPRS1, EPS15, ETHE1, EZH1, EZR, F12, F3, F5, FABP7, FADS1, FAM117A, FANCC, FAP, FAS, FBLN1, FCER1G, FCGRT, FDFT1, FECH, FEZ2, FGF12, FGF2, FGF9, FGFR2, FGL2, FHL1, FHL2, FJX1, FKBP5, FLNA, FLNB, FLOT1, FMOD, FMR1, FOLR1, FOS, FOXA2, FOXO3, FRZB, FUCA1, FUT9, FYN, FZD1, G0S2, GABBR1, GABRA1, GABRG2, GAD1, GADD45A, GADD45B, GADD45G, GAL, GALT, GAP43, GAS2, GCDH, GDAP1, GEM, GFAP, GFRA2, GGCX, GHITM, GJA1, GLA, GLG1, GLI2, GLRX, GLTP, GM2A, GMFB, GNA12, GNAI2, GNAO1, GNAS, GNAZ, GNB2, GNB5, GOLGA3, GOSR1, GOT1, GPR12, GPR37L1, GPX1, GPX2, GPX3, GRB2, GRIA2, GRIA3, GRIK1, GRIN1, GRM8, GSN, GSTM1, GSTM5, GSTO1, GTF2I, GUK1, GUSB, HADHB, HAGH, HBEGF, HBS1L, HDAC1, HEBP1, HEPH, HES1, HEY1, HIF1A, HIF3A, HIPK2, HIVEP3, HK2, HLA-DRB1, HMBS, HMGCR, HMOX1, HNRNPD, HNRNPK, HNRNPR, HNRNPU, HPRT1, HPS1, HS3ST1, HSD11B1, HSD17B11, HSF2, HSP90AA1, HSP90AB1, HSP90B1, HSPA14, HSPA2, HSPA9, HSPB1, HSPBP1, HSPE1, HSPH1, HTR4, ICA1, ICAM1, ICAM2, ID3, IDE, IDH1, IER2, IER3, IFITM3, IFNAR1, IGF1R, IGF2R, IGFBP2, IGFBP3, IGFBP5, IL10RA, IL1R1, IL1R2, IL6ST, INHBA, INPP4A, INPP5D, INVS, IQGAP1, ISCA1, ISG15, ITGA7, ITGAM, ITGB1BP1, ITGB5, ITM2C, ITPA, ITPR1, IVD, IVNS1ABP, JAK1, JPT1, JUN, JUNB, JUP, KALRN, KCNAB2, KCNB1, KCND2, KCNH2, KCNJ2, KCNMA1, KCNMB1, KHDRBS1, KHK, KIF3B, KIF3C, KIF5B, KIF5C, KIT, KLC1, KLF2, KLF4, KLF6, KLF9, KLKB1, KPNB1, KRAS, LAMB3, LAMP2, LANCL1, LAP3, LAPTM4B, LASP1, LCP1, LETM1, LGALS1, LIFR, LIMK1, LIPA, LITAF, LMNA, LMO4, LOX, LOXL1, LPA, LPAR1, LPL, LPP, LRP6, LRPAP1, LSM7, LTB, LUC7L3, LXN, LY6H, LY86, LYN, LYPLA1, MACROH2A1, MAF, MAFF, MAFK, MAG, MAN2A1, MAN2B1, MAOA, MAP1B, MAP2, MAP2K2, MAP3K6, MAP4K4, MAP7, MAPK10, MAPK8IP1, MAPK9, MAPRE3, MARK2, MCCC1, MDM2, ME1, MEF2D, MEIS2, MERTK, MGST2, MID1, MKNK2, MLF1, MLLT1, MLLT10, MMP9, MRPL23, MRPS12, MRPS15, MTCH2, MTF2, MVP, MXD1, MYG1, MYL9, MYLK, MYO10, MYO5A, NAE1, NAMPT, NAP1L1, NAP1L4, NASP, NCKAP1, NDN, NDRG1, NDRG2, NDUFA5, NDUFS1, NDUFS3, NDUFV1, NEFL, NF1, NF2, NFE2, NFE2L2, NFIB, NFIC, NFIL3, NFIX, NFKBIA, NHERF2, NINJ1, NMB, NME3, NMI, NMT2, NNAT, NNMT, NOP56, NOS1, NOTCH2, NOTCH4, NPL, NR2C1, NR2C2, NR2F1, NR2F6, NR3C1, NR4A1, NR4A2, NRP1, NSF, NT5E, NTN1, NTRK2, NTRK3, NXT1, ODC1, OGA, OGDH, OGT, OLFM1, OLR1, OPRL1, OS9, OSTF1, OXT, P4HA2, PABPN1, PAFAH1B3, PAX6, PBX1, PCBD1, PCK2, PCM1, PCNP, PCSK2, PDAP1, PDCD4, PDE1A, PDGFRA, PDK3, PDK4, PDPK1, PDPN, PER2, PER3, PEX6, PEX7, PFKFB2, PGF, PGK1, PGRMC1, PHGDH, PIM1, PIN1, PIP4K2A, PIP5K1B, PKIA, PKIG, PLD1, PLD3, PLEC, PLEKHA1, PLOD3, PLP2, PLS3, PLSCR1, PMM1, PMP22, POLD1, POP4, POU2F1, POU3F2, PPARGC1A, PPAT, PPM1A, PPP1CB, PPP1R1A, PPP1R2, PPP2R1B, PPP3CB, PRDX3, PRDX6, PRKACA, PRKACB, PRKAR2A, PRKCA, PRKCB, PRKCI, PRKCQ, PRKCSH, PRNP, PROS1, PRP4K, PRPS1, PRSS23, PSAP, PSEN1, PSMA4, PSMA5, PSMB1, PSMB2, PSMB4, PSMC2, PSMD1, PSMD12, PSMD4, PSMD8, PSMG1, PTEN, PTK2, PTK2B, PTP4A3, PTPN12, PTPN2, PTPRC, PTPRE, PTPRN2, PVALB, PYGM, QDPR, RAB14, RAB1A, RAB2A, RAB31, RAB3IL1, RAB4B, RABEP1, RABGGTB, RAD21, RAD23B, RAF1, RAP1GDS1, RAP2A, RAP2B, RAPGEF4, RAPSN, RARA, RBM6, RBMS1, RBMS2, RBP1, RC3H2, RCN1, RCN2, REPIN1, RER1, REV3L, RGS10, RGS2, RGS4, RGS5, RHOB, RHOG, RHOH, RIOK3, RIPOR2, RLBP1, RND2, RNF141, RNF4, RNF6, RNH1, RNPS1, ROCK1, RPL15, RPL31, RPL35, RPL5, RPLP0, RPN1, RPS11, RPS24, RPS25, RRAGC, RRAGD, RRAS, RTN1, RTN4, RUNX1T1, RXRA, S100A6, S1PR1, SAR1B, SAT1, SATB1, SAXO6, SCAMP1, SCARB2, SCG3, SCG5, SCMH1, SCN8A, SCPEP1, SDC1, SDC4, SDCBP, SDHD, SEC14L1, SEC23A, SEC62, SEC63, SEMA4A, SENP3, SEPTIN7, SEPTIN9, SERINC3, SERPINB1, SERPINB6, SERPINB9, SERPINI1, SEZ6L, SF3B1, SGK1, SH2D2A, SH3BP2, SH3GL3, SHC3, SIPA1, SIRPA, SIRT2, SIVA1, SKP1, SLA, SLC11A2, SLC12A5, SLC16A1, SLC19A1, SLC1A1, SLC1A2, SLC20A1, SLC25A20, SLC2A1, SLC2A5, SLC38A2, SLC4A1, SLC4A7, SLC6A1, SLC6A13, SLC6A3, SLC6A8, SLC7A8, SLC8A1, SMAD1, SMAD5, SMARCA4, SMC3, SMPD1, SNAP25, SNCA, SNCB, SNRNP40, SNRPD1, SNX10, SOCS3, SOD1, SORBS3, SOX10, SOX11, SOX17, SOX18, SPA17, SPAG5, SPARC, SPEG, SPOCK1, SPOP, SPP1, SPTBN1, SQLE, SQSTM1, SRPK1, SRPK2, SRSF11, SRSF3, SSB, SSBP1, SSPN, SSR3, SSTR2, ST13, ST3GAL1, ST3GAL6, ST7, STAT3, STAT6, STAU1, STIP1, STMN2, STOML2, STX1A, STX6, STXBP1, SUB1, SYNGR1, SYT1, SYT5, TAGLN, TAGLN3, TAL1, TAOK3, TAPBP, TBL1X, TBXAS1, TCF4, TEF, TEK, TERF1, TFCP2, TFF1, TFPI, TFRC, TGFB1, TGFB2, TGFB3, TGFBR2, TGM2, TH, THBD, THOP1, THRA, THY1, TIA1, TIAL1, TIAM1, TIMP1, TINF2, TLK2, TLR7, TM7SF2, TMEM147, TMEM176A, TMX1, TNF, TNFRSF21, TNNI1, TNNI3, TNNT1, TNPO1, TOLLIP, TOMM20, TOP1, TOR3A, TPBG, TPD52, TPP1, TPPP3, TPR, TPT1, TRAF3, TRAF6, TRAM1, TRAPPC10, TRIP12, TSC22D1, TSPAN12, TSPAN5, TSPAN8, TTC3, TTR, TUBB, TULP4, TWF1, TWIST1, TXNIP, TYMS, TYROBP, UBA2, UBA7, UBE2D3, UBE2I, UBE2K, UBE2L6, UBE2N, UBL5, UBTF, UGP2, UGT8, UIMC1, ULK1, UMPS, UPP1, UROD, UROS, USP1, USP4, USP7, USP9X, UTRN, VAMP2, VAMP8, VAPA, VASP, VCAN, VDAC1, VEGFA, VEGFC, VIM, VLDLR, VPS28, WARS1, WNK1, WNT5A, WWTR1, XIAP, XPA, YWHAB, YWHAH, YWHAZ, ZFP36, ZFP36L1, ZFPM2, ZFR, ZFX, ZMYND8, ZNF148, ZNF207, ZNF354A, ZW10

Column: 12883_2017_838_MOESM4_ESM.xlsx-2372_genes_over_PD_studies-The_2372_genes_shared_between_all_33_Parkinson_s_disease_studies
Caption: a significance of p < 0.05, across all studies; see Methods; see Additional file **4**  Gene lists used for each analysis. (XLSX 154 kb)
Genes (2366): AAAS, AANAT, AARS1, AASS, ABCA1, ABCB8, ABCC5, ABCC6, ABCC8, ABCE1, ABCG1, ABI1, ACAA2, ACADM, ACADVL, ACO1, ACO2, ACOT7, ACOX1, ACP2, ACR, ACSL1, ACSL5, ACTA1, ACTB, ACTC1, ACTL6A, ACTL6B, ACTN1, ACTN2, ACTN4, ACTR1A, ACTR2, ACTR3, ACVR1, ACVR2B, ACVRL1, ACY1, ACYP1, ADAM11, ADAM15, ADAM23, ADAMTS1, ADAR, ADARB1, ADCY8, ADCYAP1, ADCYAP1R1, ADD1, ADH1C, ADK, ADM, ADRA1B, ADRB2, ADRM1, ADSS2, AEBP1, AFF4, AGER, AGFG1, AGPAT1, AGPAT3, AGT, AHCY, AHCYL1, AIF1, AIFM1, AIMP1, AK2, AK4, AKAP1, AKAP12, AKAP7, AKAP8, AKAP8L, AKR1A1, AKR1B1, AKR7A2, AKT1, AKT2, AKTIP, ALAD, ALB, ALCAM, ALDH18A1, ALDH1A3, ALDH3A2, ALDH9A1, ALDOA, ALDOC, ALPL, AMH, AMPD3, ANAPC1, ANAPC2, ANAPC5, ANGPT2, ANGPTL2, ANGPTL4, ANKH, ANKRD2, ANXA1, ANXA11, ANXA2, ANXA3, ANXA4, ANXA5, ANXA6, ANXA7, AP1G1, AP1S1, AP1S2, AP2M1, AP2S1, AP3D1, APBA2, APBB1, APBB1IP, APC, APC2, API5, APLP1, APOC2, APOE, APP, APPBP2, APRT, AQP1, AQP2, AQP4, AR, ARAF, ARCN1, ARF1, ARF3, ARF4, ARF5, ARF6, ARFGAP2, ARFIP2, ARFRP1, ARHGAP5, ARHGDIA, ARHGDIG, ARHGEF1, ARHGEF2, ARHGEF3, ARHGEF7, ARID3A, ARIH1, ARL1, ARL2BP, ARL3, ARL4D, ARL6IP5, ARNT, ARPC5, ARPP19, ARRB1, ARSA, ASAH1, ASCL1, ASGR1, ASH2L, ASNS, ATF2, ATF3, ATF4, ATF6, ATG12, ATG7, ATOX1, ATP1B2, ATP1B3, ATP2A2, ATP2A3, ATP2C1, ATP5F1A, ATP5F1C, ATP5F1D, ATP5MG, ATP5PF, ATP6AP2, ATP6V0E2, ATP6V1A, ATP6V1C1, ATP6V1D, ATP6V1E1, ATP6V1G1, ATP7A, ATP7B, ATXN1, ATXN10, AUH, AXL, AZGP1, AZI2, AZIN1, B2M, B3GALNT1, B3GALT4, B4GALT1, B4GALT2, B4GALT3, B4GALT6, BABAM2, BAD, BAG1, BAG3, BAIAP2, BANF1, BARD1, BATF, BATF3, BAX, BCAN, BCAP29, BCAP31, BCAT1, BCAT2, BCKDHB, BCKDK, BCL10, BCL2, BCL2L1, BCL2L11, BCL6, BCL7C, BDKRB2, BECN1, BET1, BFSP1, BGN, BHLHE40, BID, BIRC2, BLCAP, BLMH, BLOC1S1, BLVRA, BLZF1, BMAL1, BMP6, BMPR1A, BNIP1, BNIP2, BNIP3, BOK, BPGM, BPHL, BRD3, BRD8, BSG, BTF3, BTG1, BTG2, BTG3, BTRC, BUB3, C1QA, C1QB, C1QL1, C3AR1, C8G, CA12, CA2, CA4, CA8, CACNA1A, CACNA1B, CACNA1C, CACNA1E, CACNA1G, CACNA2D3, CACNB2, CACNB3, CACNG2, CACYBP, CAD, CADM1, CADPS, CALU, CAMK2B, CAMLG, CANX, CAP1, CAPG, CAPN1, CAPN2, CAPN3, CAPN7, CAPZA2, CAPZB, CARHSP1, CASP1, CASP2, CASP3, CASP4, CASP6, CASP7, CASP8, CASP9, CAV1, CBFA2T3, CBFB, CBR3, CBX3, CBX5, CCK, CCL4, CCN1, CCN2, CCN5, CCNC, CCND1, CCND2, CCNG1, CCNG2, CCNI, CCT2, CCT3, CCT4, CCT6A, CD14, CD22, CD2BP2, CD37, CD4, CD40, CD44, CD47, CD7, CD74, CD81, CD82, CD83, CD8B, CDC123, CDC16, CDC37, CDC42EP4, CDC42SE1, CDC5L, CDH1, CDH13, CDIPT, CDK16, CDK4, CDK5, CDK5R2, CDK9, CDKN1A, CDKN1B, CDKN2C, CDO1, CEBPA, CEBPB, CEBPG, CELA2B, CELF2, CFD, CFH, CFL1, CFLAR, CGGBP1, CH25H, CHAF1B, CHD1, CHERP, CHFR, CHGA, CHGB, CHI3L1, CHKA, CHMP2A, CHORDC1, CHRNB1, CHRNB2, CHST3, CIAO1, CIB1, CIB2, CIITA, CIRBP, CITED2, CIZ1, CKAP4, CKB, CKS2, CLCN3, CLCN4, CLDN3, CLDN5, CLDND1, CLEC11A, CLIC1, CLIC4, CLK3, CLN8, CLNS1A, CLOCK, CLP1, CLPX, CLTA, CLU, CMAS, CMKLR1, CMPK1, CNBP, CNOT2, CNOT7, CNOT8, CNTFR, COL1A1, COL1A2, COL9A2, COMT, COPE, COPS3, COPS4, COPS5, COPS6, COPS8, COPZ2, COQ3, COQ7, CORO1C, COTL1, COX4I1, COX6A2, COX8A, CP, CPNE3, CPT2, CR2, CRABP1, CRAT, CRBN, CRCP, CREG1, CREM, CRHR1, CRHR2, CRK, CRLF1, CRMP1, CRYGD, CRYL1, CRYZ, CSE1L, CSNK1A1, CSNK1D, CSNK1G2, CSNK2A1, CSNK2A2, CSRP1, CSRP2, CST3, CSTF3, CTBP1, CTBP2, CTCF, CTDP1, CTNNA1, CTNNAL1, CTNNBIP1, CTNND1, CTNND2, CTRB2, CTSB, CTSC, CTSH, CTSK, CTSS, CTTN, CUL1, CUL2, CUTA, CX3CL1, CX3CR1, CXCL12, CXCL2, CXCR4, CXXC1, CYB561, CYB5A, CYB5R4, CYBA, CYBB, CYP11A1, CYP1B1, CYP21A2, CYP7B1, CYTH2, CYTH3, DAB1, DAB2, DAD1, DAO, DAP, DAP3, DBI, DBN1, DBT, DCAF11, DCTN1, DCTN2, DCTN6, DDAH2, DDC, DDOST, DDR1, DDX1, DDX10, DDX18, DDX21, DDX24, DDX25, DDX5, DDX56, DDX6, DEAF1, DECR1, DEDD, DEGS1, DENND2B, DFFA, DGKA, DHCR24, DHCR7, DHX9, DIO2, DKK3, DLG1, DLG3, DLG4, DLK1, DMBT1, DNAJA1, DNAJA2, DNAJA3, DNAJB1, DNAJB5, DNAJB6, DNAJB9, DNAJC15, DNAJC8, DNASE1L1, DNM1L, DNM2, DNMT1, DNMT3A, DNPEP, DOK1, DPF2, DPM1, DPP3, DPP6, DPYSL2, DPYSL3, DPYSL4, DRAP1, DRD2, DRG1, DTNB, DUSP1, DUSP12, DUSP6, DUSP8, DUSP9, DVL1, DVL3, DYNC1I1, DYNLT3, DYRK1A, E2F1, EBP, ECE1, ECH1, ECM1, EDF1, EDN1, EEA1, EEF1A1, EEF1A2, EEF1B2, EEF1D, EEF2, EFNA1, EFNA5, EFNB3, EGR1, EHMT2, EID1, EIF1AX, EIF2AK1, EIF2AK3, EIF2B1, EIF2B2, EIF2S1, EIF2S2, EIF3A, EIF3D, EIF3E, EIF3K, EIF4A1, EIF4A2, EIF4B, EIF4E, EIF4EBP2, EIF4G3, EIF4H, EIF5, EIPR1, ELAC2, ELAVL1, ELAVL3, ELL, ELL2, ELOA, ELOVL5, EMCN, EMD, EMP1, EMP2, EMP3, EN2, ENC1, ENO3, ENOPH1, ENPP1, ENTPD2, ENTPD6, ENTR1, ENTREP3, EPAS1, EPCAM, EPHB3, EPHX1, EPHX2, EPN1, EPRS1, EPS15, ERBB3, ERBB4, ERCC1, ERCC3, ERF, ERGIC3, ERLIN1, ERP29, ETF1, ETFA, ETFB, ETFDH, ETHE1, ETS2, EXOSC5, EXOSC7, EXTL3, EYA2, EYA3, EZH1, EZH2, EZR, F12, F2RL2, F3, F5, FABP1, FABP3, FABP6, FABP7, FADD, FADS1, FAF1, FAH, FAM117A, FAM50B, FANCC, FAP, FAS, FBLN1, FBN1, FBP1, FBXW2, FBXW4, FCER1G, FCGRT, FDFT1, FDPS, FDX1, FDXR, FECH, FEN1, FES, FEZ1, FEZ2, FGD1, FGF1, FGF12, FGF2, FGF3, FGF7, FGF9, FGFR2, FGL2, FH, FHL1, FHL2, FIBP, FJX1, FKBP1A, FKBP2, FKBP5, FLI1, FLII, FLNA, FLNB, FLOT1, FLOT2, FMOD, FMR1, FNTA, FNTB, FOLR1, FOLR2, FOS, FOXA1, FOXA2, FOXO3, FOXO4, FRZB, FUCA1, FUT1, FUT8, FUT9, FXR2, FXYD5, FYN, FZD1, FZD4, G0S2, GAB2, GABARAP, GABBR1, GABRA1, GABRB1, GABRG2, GAD1, GADD45A, GADD45B, GADD45G, GAL, GALE, GALK1, GALNT2, GALT, GAMT, GAP43, GAS2, GAS7, GATA2, GATD3, GCDH, GCLC, GCLM, GDAP1, GDF10, GDF11, GDF15, GDI1, GDI2, GDNF, GEM, GET3, GFAP, GFPT2, GFRA2, GFUS, GGA1, GGCX, GGPS1, GHITM, GIPC1, GIT1, GJA1, GJA4, GJB1, GLA, GLG1, GLI2, GLRX, GLRX3, GLTP, GLUD1, GM2A, GMCL1, GMFB, GNA11, GNA12, GNA15, GNAI2, GNAO1, GNAQ, GNAS, GNAZ, GNB1, GNB2, GNB5, GNE, GNL1, GNL2, GNPAT, GOLGA3, GOLGA5, GOLGA7, GOSR1, GOSR2, GOT1, GOT2, GPD2, GPHN, GPR12, GPR162, GPR19, GPR37L1, GPSM3, GPX1, GPX2, GPX3, GRB10, GRB2, GRHPR, GRIA2, GRIA3, GRID2, GRIK1, GRIN1, GRIN2A, GRIN2C, GRIN2D, GRK6, GRM8, GRN, GRSF1, GSK3A, GSN, GSR, GSS, GSTM1, GSTM5, GSTO1, GTF2B, GTF2E2, GTF2F1, GTF2H1, GTF2I, GTF3C5, GTPBP2, GUK1, GUSB, GYG1, H2AZ1, H6PD, HADHB, HAGH, HARS1, HAT1, HBEGF, HBS1L, HCLS1, HCRT, HDAC1, HDAC2, HDAC3, HDLBP, HEBP1, HEPH, HERC2, HES1, HEXA, HEY1, HGS, HIBCH, HIF1A, HIF3A, HIPK2, HIRA, HIVEP1, HIVEP3, HK2, HLA-DRB1, HLTF, HMBS, HMGCR, HMOX1, HMOX2, HNF1A, HNRNPA2B1, HNRNPD, HNRNPK, HNRNPL, HNRNPM, HNRNPR, HNRNPU, HP, HP1BP3, HPN, HPR, HPRT1, HPS1, HR, HS2ST1, HS3ST1, HSBP1, HSD11B1, HSD17B1, HSD17B10, HSD17B11, HSD17B12, HSD17B4, HSF2, HSP90AA1, HSP90AB1, HSP90B1, HSPA14, HSPA2, HSPA9, HSPB1, HSPB2, HSPBP1, HSPD1, HSPE1, HSPH1, HTATIP2, HTATSF1, HTR4, HTR5A, HTR7, HYAL2, HYOU1, IARS1, ICA1, ICAM1, ICAM2, ID1, ID2, ID3, IDE, IDH1, IDH3A, IDH3B, IDH3G, IER2, IER3, IFIH1, IFITM3, IFNAR1, IFNGR2, IFRD2, IFT27, IFT88, IGF1R, IGF2R, IGFBP2, IGFBP3, IGFBP5, IGFBP6, IKZF2, IL10, IL10RA, IL10RB, IL13RA2, IL17RA, IL18BP, IL1B, IL1R1, IL1R2, IL1RAP, IL27RA, IL4R, IL6, IL6R, IL6ST, ILK, IMMT, IMPA1, IMPA2, ING1, ING4, INHBA, INHBB, INHBC, INPP4A, INPP5A, INPP5D, INPPL1, INS, INSL3, INVS, IPO4, IPO7, IQGAP1, IRAK1, IRF3, IRF5, IRF7, IRF9, IRS1, ISCA1, ISG15, ITGA7, ITGAM, ITGB1BP1, ITGB4, ITGB5, ITGB7, ITM2B, ITM2C, ITPA, ITPR1, ITPR2, ITSN1, IVD, IVNS1ABP, JAK1, JAK2, JAK3, JPT1, JTB, JUN, JUNB, JUP, KALRN, KAT2A, KCNA2, KCNA4, KCNAB2, KCNB1, KCNC1, KCNC3, KCND2, KCNH2, KCNJ12, KCNJ2, KCNJ5, KCNJ8, KCNMA1, KCNMB1, KCNN4, KCNQ1, KCNQ2, KDELR1, KDM5B, KEAP1, KHDRBS1, KHK, KIF3B, KIF3C, KIF5A, KIF5B, KIF5C, KIT, KLC1, KLF12, KLF13, KLF2, KLF3, KLF4, KLF6, KLF9, KLKB1, KLRG1, KPNA4, KPNB1, KRAS, KRT19, KRT8, LAMB3, LAMC1, LAMP2, LANCL1, LAP3, LAPTM4A, LAPTM4B, LASP1, LCAT, LCK, LCP1, LDLR, LETM1, LGALS1, LGALS3, LHB, LHX1, LIFR, LIMA1, LIMK1, LIMK2, LIN7B, LIPA, LITAF, LLGL2, LMNA, LMO4, LMO7, LOX, LOXL1, LPA, LPAR1, LPL, LPP, LRP5, LRP6, LRPAP1, LSM1, LSM3, LSM4, LSM7, LSR, LTB, LTBR, LUC7L, LUC7L3, LXN, LY6H, LY86, LYN, LYPLA1, MACROH2A1, MAD2L1, MAEA, MAF, MAFB, MAFF, MAFG, MAFK, MAG, MAGED1, MAGED2, MAL, MAN1A2, MAN1B1, MAN2A1, MAN2B1, MAN2C1, MAOA, MAP1B, MAP1LC3B, MAP2, MAP2K2, MAP2K4, MAP2K5, MAP2K6, MAP3K11, MAP3K3, MAP3K4, MAP3K6, MAP3K8, MAP4, MAP4K2, MAP4K4, MAP7, MAPK1, MAPK10, MAPK14, MAPK6, MAPK8, MAPK8IP1, MAPK9, MAPKAPK2, MAPKAPK5, MAPRE1, MAPRE3, MARK2, MARK3, MASP2, MATK, MBD1, MBTPS1, MCAM, MCCC1, MCM2, MCM3AP, MCRS1, MDFI, MDH2, MDM2, MDM4, ME1, MECP2, MED1, MEF2D, MEIS2, MERTK, MFNG, MGAT1, MGAT2, MGAT3, MGMT, MGST2, MID1, MIF, MKLN1, MKNK2, MLF1, MLF2, MLLT1, MLLT10, MLST8, MLX, MLYCD, MMP15, MMP17, MMP9, MNAT1, MOCS2, MOGS, MOS, MPDU1, MPDZ, MPG, MPP3, MPZL2, MR1, MRAS, MRPL23, MRPL3, MRPL46, MRPL49, MRPS12, MRPS15, MRPS7, MSH2, MSN, MTCH1, MTCH2, MTF2, MTIF2, MTM1, MTX2, MUTYH, MVD, MVP, MXD1, MYBBP1A, MYBPH, MYC, MYG1, MYH3, MYH7, MYL11, MYL12A, MYL3, MYL9, MYLK, MYO10, MYO1E, MYO5A, MZF1, NAB1, NAB2, NACA, NAE1, NAGK, NAMPT, NAP1L1, NAP1L4, NARS1, NASP, NBN, NCBP1, NCK2, NCKAP1, NCOA1, NCOA2, NCOR1, NCOR2, NCS1, NDEL1, NDFIP1, NDN, NDRG1, NDRG2, NDST2, NDUFA1, NDUFA5, NDUFA7, NDUFB3, NDUFB5, NDUFB6, NDUFB7, NDUFC2, NDUFS1, NDUFS3, NDUFS4, NDUFV1, NEDD8, NEFL, NET1, NEU1, NEUROG3, NF1, NF2, NFATC3, NFE2, NFE2L2, NFIB, NFIC, NFIL3, NFIX, NFKB1, NFKB2, NFKBIA, NFKBIE, NFYA, NFYB, NFYC, NHERF1, NHERF2, NIF3L1, NINJ1, NIPSNAP1, NIT1, NKX2-5, NMB, NMD3, NME3, NME6, NME7, NMI, NMT1, NMT2, NNAT, NNMT, NOP53, NOP56, NOS1, NOS3, NOTCH2, NOTCH4, NPAS1, NPC2, NPEPPS, NPL, NPR1, NR0B1, NR1H2, NR2C1, NR2C2, NR2F1, NR2F6, NR3C1, NR4A1, NR4A2, NRP1, NSD1, NSF, NT5E, NTHL1, NTN1, NTRK2, NTRK3, NUBP1, NUDC, NUDT1, NUMB, NUP107, NUP50, NUP88, NVL, NXT1, OAT, ODC1, OGA, OGDH, OGT, OLFM1, OLR1, OPRL1, ORC4, ORC5, ORC6, OS9, OSBP, OSTF1, OXT, P2RY2, P4HA2, PABPC4, PABPN1, PAFAH1B2, PAFAH1B3, PALM, PAM, PAPSS1, PAPSS2, PARD3, PARD6A, PARK7, PARP1, PAWR, PAX4, PAX6, PAX8, PBX1, PBX2, PBX3, PC, PCBD1, PCCB, PCK2, PCM1, PCNA, PCNP, PCOLCE, PCSK2, PCSK5, PCSK6, PCSK7, PCTP, PCYOX1, PCYT1A, PDAP1, PDCD4, PDE1A, PDE1B, PDE4B, PDE6B, PDE6D, PDE9A, PDGFRA, PDIA4, PDIA5, PDK3, PDK4, PDPK1, PDPN, PEA15, PEF1, PEPD, PER1, PER2, PER3, PEX11A, PEX13, PEX14, PEX2, PEX5, PEX6, PEX7, PFDN1, PFDN5, PFDN6, PFKFB2, PFKFB3, PFKL, PFKM, PFN1, PGAM2, PGF, PGK1, PGLS, PGM1, PGRMC1, PGRMC2, PHB2, PHC1, PHC2, PHF1, PHGDH, PHKB, PHLDA1, PHLDA2, PHLDA3, PHYH, PIAS2, PIAS3, PICK1, PIGA, PIGQ, PIGT, PIK3C3, PIM1, PIN1, PIP4K2A, PIP5K1B, PITPNA, PITPNB, PITPNM1, PITX3, PKIA, PKIG, PKP3, PLA2G5, PLA2G6, PLAA, PLAT, PLAU, PLCD1, PLCG1, PLCG2, PLD1, PLD3, PLEC, PLEKHA1, PLIN2, PLK1, PLOD3, PLP2, PLPBP, PLS3, PLSCR1, PLXNA2, PMM1, PMP22, PMPCB, PNKP, PNN, PNO1, PNRC1, POLA1, POLD1, POLD4, POLG, POLG2, POLM, POLR1E, POLR2B, POLR2D, POLR2F, POLR2G, POLR3D, POLRMT, POMC, POMZP3, PON2, POP4, POU2F1, POU3F2, POU3F3, POU3F4, PPA1, PPAN, PPARA, PPARD, PPARGC1A, PPAT, PPIB, PPIC, PPIF, PPM1A, PPM1B, PPM1G, PPOX, PPP1CB, PPP1R1A, PPP1R2, PPP1R7, PPP2CA, PPP2CB, PPP2R1A, PPP2R1B, PPP2R2A, PPP2R5A, PPP3CA, PPP3CB, PPP6C, PPT1, PQBP1, PRC1, PRCC, PRDX3, PRDX6, PREP, PRIM2, PRKACA, PRKACB, PRKAG1, PRKAR2A, PRKCA, PRKCB, PRKCD, PRKCE, PRKCH, PRKCI, PRKCQ, PRKCSH, PRL, PRMT5, PRNP, PROCR, PROS1, PRP4K, PRPF8, PRPH, PRPS1, PRPSAP1, PRPSAP2, PRSS23, PSAP, PSEN1, PSEN2, PSIP1, PSMA1, PSMA2, PSMA3, PSMA4, PSMA5, PSMB1, PSMB10, PSMB2, PSMB3, PSMB4, PSMB5, PSMB7, PSMB8, PSMC2, PSMC3, PSMC3IP, PSMD1, PSMD11, PSMD12, PSMD13, PSMD2, PSMD3, PSMD4, PSMD5, PSMD8, PSMD9, PSME1, PSMG1, PSMG2, PSPH, PSPN, PSTPIP1, PTAFR, PTDSS2, PTEN, PTH1R, PTK2, PTK2B, PTN, PTOV1, PTP4A3, PTPN1, PTPN11, PTPN12, PTPN18, PTPN2, PTPN21, PTPN6, PTPRC, PTPRCAP, PTPRE, PTPRF, PTPRN2, PTS, PTTG1IP, PUM2, PUS1, PVALB, PXMP2, PXN, PYGB, PYGM, QDPR, QSOX1, RAB11A, RAB14, RAB1A, RAB23, RAB28, RAB2A, RAB31, RAB33A, RAB3D, RAB3IL1, RAB4A, RAB4B, RAB5A, RAB5B, RAB5C, RAB8A, RAB9A, RABEP1, RABEPK, RABGGTA, RABGGTB, RAC1, RAC2, RAD17, RAD21, RAD23A, RAD23B, RAD50, RAD51, RAD52, RAF1, RALA, RALBP1, RALY, RAMP3, RAN, RAP1GAP, RAP1GDS1, RAP2A, RAP2B, RAPGEF4, RAPSN, RARA, RARS1, RASAL1, RASSF1, RB1, RBBP7, RBCK1, RBFOX2, RBKS, RBL2, RBM17, RBM6, RBMS1, RBMS2, RBP1, RC3H2, RCE1, RCN1, RCN2, RDX, RECK, RECQL5, RELA, REPIN1, RER1, RERE, REST, REV3L, RFC1, RFC2, RFC4, RFC5, RGL2, RGN, RGS10, RGS19, RGS2, RGS3, RGS4, RGS5, RHO, RHOA, RHOB, RHOC, RHOG, RHOH, RING1, RIOK3, RIPK1, RIPOR2, RIT1, RLBP1, RND2, RNF114, RNF141, RNF19A, RNF2, RNF4, RNF6, RNF7, RNF8, RNGTT, RNH1, RNPS1, RO60, ROCK1, ROCK2, RPA1, RPA2, RPL10, RPL14, RPL15, RPL18, RPL22, RPL31, RPL35, RPL5, RPLP0, RPN1, RPP14, RPS11, RPS14, RPS16, RPS24, RPS25, RPS6KA2, RPS6KB1, RPS6KC1, RRAD, RRAGA, RRAGC, RRAGD, RRAS, RRN3, RRP9, RSL24D1, RTN1, RTN2, RTN3, RTN4, RUNDC3A, RUNX1, RUNX1T1, RUVBL1, RXRA, RXRB, RXYLT1, RYK, S100A13, S100A6, S1PR1, SAP30BP, SAR1B, SARDH, SART1, SART3, SAT1, SATB1, SAXO6, SCAMP1, SCAMP2, SCAMP3, SCAND1, SCARB1, SCARB2, SCG3, SCG5, SCMH1, SCN8A, SCN9A, SCP2, SCPEP1, SCRG1, SDC1, SDC4, SDCBP, SDF2, SDF4, SDHB, SDHD, SEC11A, SEC14L1, SEC14L2, SEC22B, SEC23A, SEC24B, SEC61A1, SEC62, SEC63, SEMA3B, SEMA4A, SEMA4F, SEMA6B, SEMA6C, SENP3, SEPHS1, SEPHS2, SERINC3, SERP1, SERPINA5, SERPINA6, SERPINB1, SERPINB6, SERPINB9, SERPINE2, SERPINF1, SERPINI1, SET, SETD4, SEZ6L, SF3A1, SF3A3, SF3B1, SF3B2, SF3B3, SFTPC, SGK1, SGPL1, SGTA, SH2D2A, SH3BGRL, SH3BGRL3, SH3BP2, SH3BP5, SH3GL2, SH3GL3, SHC1, SHC3, SHOC2, SIAH1, SIGMAR1, SIPA1, SIRPA, SIRT2, SIVA1, SIX1, SKP1, SLA, SLC10A3, SLC11A2, SLC12A5, SLC16A1, SLC19A1, SLC1A1, SLC1A2, SLC1A4, SLC20A1, SLC22A17, SLC22A5, SLC23A2, SLC25A11, SLC25A15, SLC25A20, SLC25A3, SLC27A5, SLC29A1, SLC2A1, SLC2A5, SLC2A8, SLC31A1, SLC35A1, SLC35B1, SLC37A4, SLC38A2, SLC39A1, SLC3A2, SLC4A1, SLC4A3, SLC4A7, SLC5A6, SLC6A1, SLC6A12, SLC6A13, SLC6A3, SLC6A8, SLC7A1, SLC7A11, SLC7A6, SLC7A8, SLC8A1, SMAD1, SMAD2, SMAD3, SMAD4, SMAD5, SMARCA4, SMARCA5, SMARCC1, SMARCD1, SMC3, SMO, SMPD1, SMTN, SNAP25, SNAPC3, SNCA, SNCB, SND1, SNN, SNRNP40, SNRPB2, SNRPD1, SNTA1, SNX1, SNX10, SNX2, SNX4, SNX6, SOCS3, SOD1, SOD2, SOD3, SORBS3, SOS2, SOX10, SOX11, SOX13, SOX17, SOX18, SPA17, SPAG5, SPARC, SPARCL1, SPEG, SPHK1, SPHK2, SPINT2, SPOCK1, SPOP, SPP1, SPR, SPTBN1, SPTBN2, SPTLC1, SQLE, SQOR, SQSTM1, SRC, SREBF1, SRP19, SRPK1, SRPK2, SRPK3, SRPX, SRSF11, SRSF2, SRSF3, SRSF6, SSB, SSBP1, SSPN, SSR1, SSR2, SSR3, SSR4, SSTR2, ST13, ST3GAL1, ST3GAL2, ST3GAL4, ST3GAL6, ST6GAL1, ST6GALNAC2, ST7, ST8SIA1, ST8SIA2, STAG1, STAG3, STAR, STARD3, STARD7, STAT3, STAT4, STAT6, STAU1, STIM1, STIP1, STK11, STK16, STK25, STK39, STMN2, STMN4, STOML2, STRAP, STRN, STRN3, STT3A, STX1A, STX2, STX4, STX6, STX8, STXBP1, STXBP3, SUB1, SUCLA2, SUCLG1, SUGP2, SUMO1, SUMO3, SUPT4H1, SUPT5H, SYK, SYNGR1, SYNPO, SYT1, SYT5, TAF11, TAF1C, TAF6, TAGLN, TAGLN2, TAGLN3, TAL1, TALDO1, TAOK3, TAPBP, TARBP2, TARS1, TAX1BP1, TAX1BP3, TBK1, TBL1X, TBP, TBXA2R, TBXAS1, TCEA2, TCF12, TCF4, TCIRG1, TCOF1, TCP1, TCTA, TEF, TEK, TEKT2, TEP1, TERF1, TERF2, TERF2IP, TESK1, TEX264, TFCP2, TFF1, TFF3, TFPI, TFPT, TFRC, TGFA, TGFB1, TGFB2, TGFB3, TGFBI, TGFBR2, TGIF1, TGM2, TH, THBD, THOP1, THRA, THRAP3, THY1, TIA1, TIAL1, TIAM1, TIE1, TIMELESS, TIMM10, TIMM44, TIMM8A, TIMP1, TIMP2, TINAGL1, TINF2, TJP1, TK2, TLE1, TLE3, TLE5, TLK2, TLR7, TM7SF2, TM7SF3, TM9SF1, TM9SF2, TMBIM1, TMED3, TMEM11, TMEM147, TMEM176A, TMEM50B, TMX1, TNF, TNFAIP8, TNFRSF1A, TNFRSF21, TNFRSF4, TNFRSF8, TNIP1, TNK2, TNNC2, TNNI1, TNNI3, TNNT1, TNPO1, TNXB, TOB1, TOLLIP, TOM1, TOMM20, TOMM40, TOP1, TOR3A, TPBG, TPD52, TPP1, TPP2, TPPP3, TPR, TPST2, TPT1, TRADD, TRAF2, TRAF3, TRAF4, TRAF6, TRAFD1, TRAIP, TRAM1, TRAP1, TRAPPC10, TRAPPC2L, TRAPPC3, TRIB3, TRIM25, TRIP12, TRMT2A, TRPV2, TSC2, TSC22D1, TSN, TSNAX, TSPAN12, TSPAN3, TSPAN5, TSPAN6, TSPAN7, TSPAN8, TSPO, TTC1, TTC3, TTR, TUBA8, TUBB, TUFM, TULP4, TWF1, TWIST1, TXN2, TXNDC9, TXNIP, TXNL1, TYMS, TYRO3, TYROBP, UBA2, UBA7, UBAC1, UBAP1, UBAP2, UBE2B, UBE2D3, UBE2E3, UBE2G1, UBE2I, UBE2K, UBE2L6, UBE2M, UBE2N, UBE2V2, UBFD1, UBL3, UBL5, UBTF, UBXN6, UBXN8, UCHL5, UCP3, UFD1, UGCG, UGGT1, UGP2, UGT8, UIMC1, ULK1, UMOD, UMPS, UNC13B, UNC93B1, UNG, UPP1, UQCRC1, UROD, UROS, USF2, USO1, USP1, USP14, USP25, USP39, USP4, USP7, USP9X, UTP3, UTRN, VAMP2, VAMP3, VAMP4, VAMP8, VAPA, VAPB, VASP, VAV1, VAV2, VCAM1, VCAN, VCP, VDAC1, VDAC3, VEGFA, VEGFB, VEGFC, VIM, VLDLR, VPS26A, VPS26C, VPS28, VPS41, VPS45, VPS4A, VPS4B, VPS52, VPS72, VRK1, VRK3, WARS1, WBP4, WDR1, WDR13, WDR46, WFS1, WIPF1, WNK1, WNT4, WNT5A, WNT5B, WRNIP1, WWP2, WWTR1, XIAP, XPA, XPC, XPNPEP1, XRCC1, XRCC5, XRCC6, YARS1, YBX1, YTHDC1, YTHDF2, YWHAB, YWHAH, YWHAZ, YY1, ZBTB17, ZBTB7A, ZDHHC3, ZFAND6, ZFP36, ZFP36L1, ZFPM2, ZFR, ZFX, ZKSCAN5, ZMYM4, ZMYND11, ZMYND8, ZNF143, ZNF148, ZNF207, ZNF354A, ZNHIT2, ZW10, ZYX
